Source: Rummagene, which extracts columns of genes from supplementary tables. Genes are given as human symbols even where the study used another organism, and not in the table's order.

Genes (9): CD19 CD22 CD24 CD34 CD38 CEACAM8 FUT4 MME PTPRC
Column: v1.xml-Table_1-Antibody

Paper: PMC6168357
